Gene lists read by software from the paper's tables and supplementary files (Rummagene). Names were converted to human gene symbols, whatever the organism studied; row order is not kept.

Genes (9): AHCYL1, ATXN3, BTN3A3, DMD, FIP1L1, MRPL28, PRRC1, PTPN2, SH2D2A
Column: DataSheet_2.xlsx-Heart_PlasmaMembrane_filtering-Gene_name
Caption: by ARF serum IgG compared to 693 proteins in controls ( Figure 2A and **Supplementary Data**)  Click here for additional data file

Paper: PMC8320770
